Source: Rummagene, which extracts columns of genes from supplementary tables. Genes are given as human symbols even where the study used another organism, and not in the table's order.

Genes (5): RGS10 RGS12 RGS2 RGS5 RGS8
Column: v1.xml-Table_1-RGS_Family_Member

Paper: PMC4817727
